Paper: PMC10808197
Source: Rummagene, which extracts columns of genes from supplementary tables. Genes are given as human symbols even where the study used another organism, and not in the table's order.

Column: 42003_2024_5799_MOESM2_ESM.pdf-4-Locus
Genes (33): ABO ACSL1 ADCY5 ANK1 AP3S2 ARAP1 C2CD4A CCND2 CDKAL1 CDKN2A CTRB2 DGKB DUSP8 GIP GIPR GLIS3 GLP2R HHEX HNF1B HNF4A HSD17B12 IGF2BP2 KCNJ11 KCNQ1 MTNR1B OASL PRC1 SLC30A8 SPRY2 TCF7L2 TLE4 UBE2E2 ZHX3

Column: 42003_2024_5799_MOESM2_ESM.pdf-5-CDC123_CAMK1D
Genes (28): ADAMTS9 ADCY5 ANKRD55 ARL15 C17orf58 CCND2 CILP2 CMIP FAF1 FTO GCKR GRB14 HLA-DQA1 HSD17B12 IRS1 KIF9 KLF14 LPL LYPLAL1 MACF1 MC4R MPHOSPH9 NRXN3 PNPLA3 POU5F1 PPARG RBMS1 ZBED3
